Paper: PMC5095064
Gene lists read by software from the paper's tables and supplementary files (Rummagene). Names were converted to human gene symbols, whatever the organism studied; row order is not kept.

Column: oncotarget-07-37132.nxml--Gene_name
Caption: gastric lesions included 7 superficial gastritis, 4 chronic atrophic gastritis, 3 intestinal metaplasia and **2**  Stage I self-comparison validation for candidate differentially methylated genesGastric mucosa (M)NEU1PLEKHG6PRIC285S1PR4SPI1SYNMARMC4GP1BBKANK3KCNQ3CELSR3FOXQ1Blood leukocyte (B)GNASBCORLTBROverlapped between gastric mucosa (M) and blood leukocyte(B)MTERF(M)MTERF(B)
Genes (15): KANK3, GP1BB, S1PR4, FOXQ1, CELSR3, HELZ2, ODAD2, SYNM, KCNQ3, NEU1, LTBR, SPI1, BCOR, GNAS, PLEKHG6

Column: oncotarget-07-37132-s003.docx-0-Gene_name
Caption: the list of top differentially methylated CpGs located in 5′UTR, TSS200 or 1st exon (**Supplementary Table S4**)
Genes (32): RIPOR1, ODAD2, PKNOX2, TSPAN2, TACR3, TIPIN, SPI1, FOXP4, NEU1, S1PR4, P4HA2, FOXQ1, DGKZ, BCOR, HVCN1, SP8, CABP7, GNAS, DKK3, CELSR3, KLHL29, LTBR, KANK3, CD40, PLEKHG6, CHCHD10, KCNQ3, HMGA1, B3GALT4, ZFP28, FAM53C, SYNM
